Source: Rummagene, which extracts columns of genes from supplementary tables. Genes are given as human symbols even where the study used another organism, and not in the table's order.

Genes (25): MRPS6, MRPL37, MRPL19, MRPL27, MRPS15, GADD45GIP1, MRPL17, MRPL1, MRPL30, MRPL22, MRPL14, PPARGC1A, GFM2, MRPS27, MRPS7, MRPS34, MRPL21, STAT3, MRPL49, AURKAIP1, MRPS12, GAPDH, KRT19, MRPS30, MTRF1L
Column: 41419_2021_4320_MOESM1_ESM.docx-0-Genes
Caption: Total RNA was extracted from cells using an RNA-Quick Purification Kit (RN00**1**)  Supplemental material

Genes (32): ESRRG, MYCN, HES1, HNRNPLL, TFAP2C, PRPF4, FOXO1, FOXA1, LIN28B, ELK3, ZEB2, U2AF2, ELF5, STAT3, XBP1, MYT1L, PRDM14, YBX1, SSB, NFATC3, TARDBP, SALL4, RBM39, TCF7L1, FLI1, PTBP1, ATM, GATA6, HNF1B, ATF2, ARID1A, SOX2
Column: 41419_2021_4320_MOESM1_ESM.docx-5-TF
Caption: Total RNA was extracted from cells using an RNA-Quick Purification Kit (RN00**1**)  Supplemental material

Paper: PMC8595883
